Paper: PMC7973810
Gene lists read by software from the paper's tables and supplementary files (Rummagene). Names were converted to human gene symbols, whatever the organism studied; row order is not kept.

Column: 41598_2021_Article_85494.nxml--Gene
Caption: 3%, rare (MAF < 3%), and very rare (MAF < 1%) coding variants in **2**  Coding mutations detected in the FTD-like cohort in Mendelian dementia and neuronal ceroid lipofuscinosis genesC9orf72GRNMAPTVCPTREM2PRNPPSEN2SORL1CSF1RCTSDPPT1CLCN6SGSH
Genes (13): CLCN6, C9orf72, CSF1R, PRNP, CTSD, SGSH, MAPT, PPT1, TREM2, VCP, SORL1, PSEN2, GRN

Column: 41598_2021_85494_MOESM1_ESM.docx-0-Gene
Caption: been detected in Italian FTD patients and explain part of the disease heritability (Table **S1**)  Supplementary information
Genes (6): GRN, PRNP, UBQLN2, MAPT, TREM2, VCP

Column: 41598_2021_85494_MOESM1_ESM.docx-1-Gene
Caption: been detected in Italian FTD patients and explain part of the disease heritability (Table **S1**)  Supplementary information
Genes (23): SNCA, CLCN7, VCP, CLN5, PRNP, PSEN1, MAPT, CLCN6, TYROBP, PSEN2, DNAJC5, CLN6, GBA1, CLN3, UBQLN2, APP, NOTCH3, CTSF, GRN, SORL1, CSF1R, TREM2, SGSH

Column: 41598_2021_85494_MOESM1_ESM.docx-2-GENE
Caption: been detected in Italian FTD patients and explain part of the disease heritability (Table **S1**)  Supplementary information
Genes (68): MNMIP1, AP5Z1, TXLNG, DGCR2, HSPG2, ETHE1, ZNF786, PHTF2, OAS3, OXA1L, PCDH15, ACTN2, ZZEF1, SYNJ2, AHDC1, PATL2, PXDNL, BEND3, RBMS2, OR1Q1, CCNT1, SERGEF, ZNF281, MYH7B, POPDC1, ALG13, CTSV, LGALS9, PRAMEF1, KRT12, MAPK8IP3, USP54, PREX1, IFT38, ATP8A1, MAP10, TAS1R2, CNTN3, ZNF142, EVA1A, ZNF683, TSLIG2, SOX5, CREB3L4, SLCO2A1, H6PD, TNR, RNF25, PADI3, FCN1, JMJD1C, MRPL50, TRAPPC12, ANKRD2, ZBTB4, ST6GALNAC2, ZNF845, SORL1, ACOX2, STAC2, VWDE, JRKL, IL17RA, PTPN3, MMP10, AFP, LNP1, PABPC1

Column: 41598_2021_85494_MOESM1_ESM.docx-3-GENE
Caption: been detected in Italian FTD patients and explain part of the disease heritability (Table **S1**)  Supplementary information
Genes (33): SLBP, DDX31, VWA5B2, OSBPL6, CLDN16, HNRNPF, ELFN2, NMBR, APBB3, PHC3, MORC2, SPATA31E1, MCM7, CCDC30, UBR4, COL8A1, KANSL1L, SUGP2, LGR4, DIS3L, C21orf91, SDAD1, IGDCC3, CROCC, CLCN6, BARD1, GPC1, TMEM71, MYOM2, COMMD4, FERMT2, ARLN, DBF4
